Paper: PMC10713412
Source: Rummagene, which extracts columns of genes from supplementary tables. Genes are given as human symbols even where the study used another organism, and not in the table's order.

Column: aging-15-205241-s006.xls-Table_S5-Unnamed_1; aging-15-205241-s002.xls-Table_S1-Unnamed_2; aging-15-205241-s005.xls-Table_S4-Supplementary_Table_4_The_association_between_SRSFs_and_hallmark_pathways_in_cancer
Caption: SRSFs inhibited or activated the carcinogenic pathway was closely related to different cancer contexts (**Supplementary Table 5**)
Genes (12): SRSF1 SRSF2 SRSF4 SRSF12 SRSF9 SRSF3 SRSF6 SRSF5 SRSF11 SRSF10 SRSF8 SRSF7

Column: aging-15-205241-s002.xls-Table_S1-Unnamed_3
Caption: in different cancer contexts, we performed a Pearson correlation analysis across 33 cancer types (**Supplementary Table 1**)
Genes (23): LRPPRC ALKBH5 RBMX VIRMA IGF2BP1 FMR1 ZC3H13 RBM15 YTHDC1 YTHDF1 HNRNPA2B1 YTHDF3 HNRNPC METTL14 IGF2BP2 IGF2BP3 RBM15B METTL3 WTAP YTHDF2 METTL16 FTO YTHDC2

Column: aging-15-205241-s003.xls-Table_S2-Unnamed_2
Caption: they showed positive correlations in COAD, HNSC, KIRC, LUSC, OV, PAAD, TGCT, and THCA (**Supplementary Table 2**)
Genes (11): SRSF11 SRSF2 SRSF10 SRSF9 SRSF3 SRSF5 SRSF4 SRSF12 SRSF6 SRSF7 SRSF1
